Paper: PMC8924366 (part 3 of 3)
Source: Rummagene, which extracts columns of genes from supplementary tables. Genes are given as human symbols even where the study used another organism, and not in the table's order.

Column: Table_3.xlsx-Table_S3-Unnamed_6
Caption: identified 2288 GTMEI pattern phenotype-related DEGs using the “limma” package (Supplementary Figure S1B and **Table S3**)  Click here for additional data file
Genes (2282): RIPPLY2, ZNF527, PEG3, ARMC6, CASP8, FURIN, POLE, DENND3, BRME1, PGAP1, SLA, TYMP, TIMM50, CD244, PTPRC, VNN2, TRAF3IP3, ARHGAP29, OSTC, FAM110B, FLVCR1, IRAK4, CDK8, TBC1D2B, DCX, P2RY13, LACTB, HNRNPA3, ZNF77, RRAS, PTPN7, PRPF19, ZWINT, NOTCH1, KCNE3, HNRNPA0, PFAS, MAPK8, PLEK, SOAT1, TNFSF8, C17orf75, EFS, DIS3L2, CTTNBP2, PAFAH1B3, ZMYND11, CLEC12A, TMEM132B, HNRNPL, MARCKS, CD37, MAPK8IP3, IRF1, MAZ, DHFR, ATG4D, ZNF382, PDZD4, PML, CDCP1, HLA-DQA1, ADCY7, ITGAM, ZMYND8, LRFN4, PDK3, LRRC47, KLHDC3, TSHZ1, EHMT1, ILF3, ADAM28, TRPV2, TMEM156, GRAP2, ARHGAP25, BSN, ROBO2, CEP95, RBM15B, MBD5, DBN1, SMARCC2, ERCC3, BACH2, ADIPOR1, MGAT4A, PCDHGC3, KIF3C, ZBTB5, LRRN1, LGMN, CSNK2A1, MCM7, AXL, EME1, KIF14, NREP, RPRD2, TRMT5, CTSH, LMNB2, KHDRBS1, TMEM145, PILRA, ABI2, CD84, CACTIN, MPPED2, UGCG, PCGF5, PROS1, S100Z, SAMD1, LCK, DNM1L, ZNF827, CHEK1, BATF, HR, ZNF107, TMEM70, GPBAR1, DIPK1B, CCL2, CAMSAP1, TRIM24, EP400, SEMA6D, ANXA1, HMGCS1, CARD16, PRF1, SNX20, PBX1, PLCG2, PRKCD, THBS1, ALMS1, ZNF133, ZNF292, TTC33, RBM12, IL13RA1, ZSCAN9, ZMYM3, ARVCF, ACSL1, KCNK13, CEP78, RBM47, SPATS2L, ANKRD16, SRGAP3, SIL1, AIF1, COIL, DFFB, NKAIN1, MS4A6A, CCDC28A, TAB1, ZNF682, LTBR, POLG2, ZNF605, TMEM106A, TLK2, KCND2, VASP, ZNF311, NCAPD3, ATCAY, ZNF627, FOLR2, TCF3, ZNF318, EZH2, VANGL2, SCAP, ZNF548, SREBF2, CDC45, CDC34, FAH, SERPING1, SEC61A2, SUGP2, ZFP30, FASN, LRRC4, PTPN4, MYO1G, ZFTA, QSOX2, GPATCH8, FXYD6, APPBP2, SLC22A17, DDX52, SPAG9, ZNF362, TNFRSF10A, SPSB4, CLEC5A, HIC2, CAV1, TMEM102, ICAM3, PRMT7, RBM4B, KIFC1, LRP3, ARHGEF9, FPR1, DDX51, SHF, ZC3H12D, PTPRA, GAB1, DYRK3, ELAVL1, UBXN7, CD7, BHLHE41, ZNF253, SLC6A6, SGTA, SYTL3, MTA1, BLVRB, UBTF, PCGF2, AKAP1, GNG2, YTHDC1, ZNF554, PTPN18, SYTL2, RASSF3, TIGD1, MICA, WNT3, NSUN6, CD86, CD3G, SERTAD3, ITM2B, MLLT6, FANCE, RBM12B, AXIN2, DPF1, KAT2A, PCF11, WDR59, CEACAM4, L2HGDH, PARVG, ABI3, EMB, MYL12B, PYGO1, RIN3, MR1, MAPKAPK3, ZNF250, VRK1, SLC7A8, CSF3R, SSR3, ST14, ZNF506, CPQ, STX11, GMFG, ARHGAP35, RFC3, SNRNP200, CSF2RB, CD14, ZNF677, IL7R, NRG2, CBFA2T2, TRIP13, CAPZB, GTF3C5, ILF2, LIMK2, C22orf39, ADAP2, ILDR2, RSRC2, NDUFS1, RASSF5, LITAF, HMGB1, NVL, NTHL1, CIITA, ARHGAP4, ARHGAP32, BRWD1, BLNK, ZNF146, CSPG5, ZNF22, VPS51, SLC7A1, ATP2B2, GABBR1, ZNF256, FZR1, GRIA4, ZNF486, PLCXD1, CSNK1E, CD300A, OSGEPL1, ZSCAN16, ICA1L, VPS72, ZNF793, ZBTB7B, TYROBP, YIPF1, C3, IFT81, CEP72, ORAI3, ZNF696, SART3, USP28, GINS1, LRRC40, CUEDC1, DIPK1C, ATP8B4, CD200R1, BMP7, PARP4, UBQLN4, ZNF667, SH3TC1, ARPC4, ZNF675, ZNF346, LYN, ADNP, CMTM7, BCAN, IRF5, CERS2, TES, GRIK2, TPK1, TWF2, POLR1B, FANCI, VAV1, YJEFN3, CASP10, TRIM37, ZBED4, CNTFR, CAST, UBR3, ATL3, TDRD3, LAT2, SLC46A3, TMEM109, PDS5B, SUMF1, ZNF219, HPGDS, ACSL4, OSTF1, DHX57, ASIC1, MCM3, MMP15, LRRC20, GATAD2B, CAMK4, FGL2, MAN2A1, ZNF14, ZMYND15, FRRS1, TFAP4, CD58, NXF3, ADAMTS14, PYGL, NELFCD, ZNF740, TIPE2, HAUS5, RIPK3, VPS4A, MOB3C, ITGB1, MYH9, MAN1A1, GCDH, ITGAL, TM6SF1, CYFIP1, WDR82, S100A10, ETS2, PHF19, SOS1, PANK3, NFIA, PRPF38A, RMND5A, SECISBP2, C16orf54, EXOSC8, TFEC, KIAA1586, CD93, SUZ12, ARK2C, CHST15, PROSER1, ECSIT, HMGXB4, GNGT2, SMPDL3A, CACNG7, HJURP, PLEKHA8, HSD3B7, UBTD2, GPSM1, SERPINE1, CYSTM1, ASCL1, IL21R, IER3, DBF4, GLA, TAOK1, MS4A4A, DYRK1A, ZKSCAN7, LRRC8C, SLC25A36, FMO4, C1orf54, KCNQ1, ARNT2, ICAM1, NLRC4, CASP1, TNFSF13B, NLK, LHFPL2, NOVA1, SMC2, C18orf54, PPP1R15A, AGTRAP, NTAN1, KAT7, PLEK2, CNPY3, SMIM17, CASP7, ARHGAP24, SHC3, PSMB10, ZNF267, DRAM1, EMP3, DHODH, RCSD1, ZNF254, SDSL, CD68, HIP1, ARID1A, DUSP23, ZNF184, NTRK3, SOX11, STMN1, KIF11, PTPRS, TMBIM1, PLAUR, CNNM3, NOVA2, ZNF500, RBKS, NCAM1, GDAP1, TRAF4, TROAP, ZNF441, MACROH2A2, ZNF559, BTBD2, EDEM1, GFPT2, ZNF93, ECT2, CDAN1, GTSE1, IRF2, KCNQ2, NEURL4, FAM168B, ATG4A, ELF1, PSME3IP1, SARM1, SETD6, RPAIN, FCGBP, VN1R1, BEND7, SLC10A3, CCDC88B, PNN, GRB2, TLR1, PTBP2, PRPF3, CTDSPL2, CHI3L1, GLDN, MANBA, FGD1, LRPPRC, LCP2, INCENP, LTBP2, CRTC1, SLC39A14, RBM5, ZFP1, PGAM5, KCTD12, WWTR1, GPSM2, PAFAH1B1, VAMP8, ZNF304, GPLD1, RAD54L, NFATC2, MPEG1, RCCD1, LSM11, PRSS36, ST3GAL1, ZNF180, PTPN22, CAND2, FOXRED2, ARHGAP18, TRPM2, TMEM198, SGMS2, C1RL, THOP1, KIF3A, ZFP14, DYNLT3, PRDX6, GLCCI1, MIER3, PBK, DSE, SMARCA4, PLCG1, C4orf46, MKNK1, CSTF2, SDC2, DTD1, C2CD2, SYK, ZNF24, MAP2, IL6R, RSBN1L, CHTF18, SCAMP5, SLC37A2, ELAVL4, TLR2, C5AR1, DHX9, TLR6, ACACA, LRP6, MATR3, SPIN3, CCND2, MACROD1, SLITRK1, JMJD1C, TNPO2, LPAR6, HPS5, HRH2, SHISA7, TMEM176B, KYNU, SYNGR2, LNP1, ZNF428, GAL3ST4, F13A1, ZNF91, MAP3K8, ZNF606, ZNF43, LAPTM5, GIMAP7, NFE2L2, RSF1, CD5, APC, CCNB2, AMMECR1L, ZNF814, DIRAS2, SMC3, MBD4, FLRT1, ZNF320, TSPO, SLC15A3, PLAU, USP19, YPEL1, CDK5RAP1, MTOR, NBEA, HLA-B, ADRB2, LSAMP, VMP1, MAN1C1, TOP2A, SP140L, SPIN1, IL10RA, ARMCX4, MAN2B2, MYO7A, ZNF354C, FUBP1, HMGB3, ZNF608, KIDINS220, PTGR3, TMEM201, ATAT1, COG8, ASAH1, MAF, MCM10, EDC3, MND1, ZNF34, LAMP2, LST1, LRP4, H2AJ, SNX27, SDCBP, VPS26B, MKRN3, ZFP2, C2orf68, NECAP2, TANC2, PSIP1, CLPX, GCNT1, WDHD1, LEPROT, EPB41L5, SELPLG, ZNF2, LPXN, CXCL16, ARL6IP5, SUPT16H, LCP1, TM2D2, FRS3, ZNF785, CDCA7, MVD, CCR5, AURKB, THBD, RPS6KA1, ANXA11, MLLT11, CCN2, USP22, ACP2, CCDC14, ZNF678, PIK3CD, BCL2A1, LILRA1, TDRKH, PSME1, RAD51, MSH2, SAT1, B2M, TLR7, CADM4, PLCXD2, RSKR, TANC1, HNRNPH3, ZNF493, GSX1, OPHN1, VSIG4, SQSTM1, TPP1, SH3BGRL3, KDM3B, TRAK1, PCDH19, ZMYM4, RFTN2, FCAR, SENP7, SLC29A3, CDC14B, DHTKD1, LGALS3BP, SLC24A3, CTSC, SOCS7, CEBPB, TTK, ZNF157, PIF1, MS4A7, ZNF3, SIRPB2, ITPKC, ZNF85, CTPS2, RILP, GPR84, BRD7, CHST2, PTOV1, FAM131B, ZNF471, MANEAL, ZKSCAN2, SS18L1, PHF2, NUPR1, BRD9, IL16, NCOA5, TRIM62, RACGAP1, SPATS2, SUSD3, ADD2, CHRNB2, MARCKSL1, STOX2, KIF4A, CREBL2, GIMAP8, CYTIP, GPR132, CD74, PLK1, TRIM21, ZNF664, TRIM38, SAMHD1, SPP1, G2E3, ZNF776, ATP7B, AHR, CCNDBP1, PLIN2, NLGN3, FUCA1, ZNF512B, HPSE, RALGPS1, COQ10B, CKAP5, CDCA5, ZBTB39, PPP2R5D, ATP9A, PLA2G15, KLHL22, RGS18, RAP2B, TMSB4X, STYXL2, TONSL, IL12RB1, GAS6, TAF6L, NOL4, ZNF25, BIN2, VNN1, PUM1, CREB5, KDM4D, CXCR4, ZNF501, RAB42, TNRC6B, ZIM2, HEATR6, TRIM33, TGFBRAP1, FAM217B, PEMT, ZNF30, CD83, ZNF397, UTP14C, PCGF3, ELK3, FN1, DTL, DOCK2, RNF135, CLCF1, RXRB, PCED1B, CSTA, ORMDL2, BTK, APOBEC3C, LCORL, ZSCAN2, M1AP, DSEL, TSC2, USP49, NF1, IL2RB, FFAR4, HES5, LRRTM2, COL20A1, HSPA5, PTPN6, RABGAP1, MED13, MYH10, NRP2, CNOT6, SNRK, LPAR5, REXO2, PHF11, CASC3, SKA3, BOP1, DCHS1, CD53, ZC3H4, OBI1, EPN2, HEXB, PARP1, NRF1, PDIA3, TNFRSF10D, POGK, SRGN, HK3, IFNLR1, POU3F3, IL17RA, RBM23, IL10, ZBTB10, NCOA6, ARID1B, CD2AP, HCFC1, SIGLEC8, A2M, ACVR2B, NELFB, HINFP, UBE2O, TOR4A, HNRNPUL1, LGALSL, PATZ1, CAPZA1, MPP1, DSCC1, APOC1, FLVCR2, RSBN1, GTF3C2, FGF20, CS, ZFP82, TMEM52B, NLGN2, KLC1, CRB1, IDH3B, RNF38, PLB1, DDX11, CDKN1B, KRI1, EXOSC2, TTBK1, HLA-E, WASF3, TUBA1C, SYT11, CD180, DUSP8, SETD2, CXCR6, PUM2, ZNF835, MAPK12, MOB1A, OTUD1, UBN2, SIGLEC7, GAPT, CLIC2, TUB, DCAF7, KANSL1, UBA2, MTA3, KIF2A, ASH1L, IFITM3, SERPINB9, HSPA6, ZNF629, PYHIN1, NUF2, SLC16A3, UNC80, PMS1, ZNF74, DPF2, CD63, CLDN23, ADPGK, PIK3AP1, ZSCAN12, CHAF1A, ENDOV, LMNB1, SNX10, DDX46, SPDL1, FAM117B, IGSF11, HFE, PRPF6, IWS1, FCHSD2, NRP1, PSAP, TNFAIP8, KMO, ARHGAP30, ZNF875, DEF6, MAGT1, CP, IKBIP, HHEX, NIPBL, TLR8, GPR82, MAGEF1, GPR173, ZBTB49, IPO9, ZNF662, ELL2, ZNF48, CAMSAP2, SHPRH, MSL2, TNKS, CD300LF, MBNL1, FOSL2, BTBD17, PRPSAP2, SPOCD1, PIK3R6, NCAPH, ADNP2, HECTD4, RILPL2, HMGN2, AUNIP, PLK3, PYCARD, NCKAP1L, CARD6, TTC13, IL1R1, EPM2AIP1, PLEKHO2, LIPA, KCNK6, ZNF775, SF1, HNRNPA1, B3GNT2, IL17RD, SLC25A15, CTPS1, PYCR1, TAOK3, ZNF461, ALPK1, KDM2B, SP4, SPTBN2, RGS2, WDR6, QSER1, KHSRP, SLC9A9, RBM10, ZNF141, PNRC1, CENPO, MGA, NCF2, PLTP, CD2, SPN, ARHGAP15, DEPDC1B, ZNF202, DMWD, ZNF567, SFXN1, GDAP1L1, MIB1, GPBP1, TXNDC16, WDFY4, ZNF660, SPC24, ASCL2, TNFSF13, APBB2, NXPH1, ZNF555, MKRN2, EFEMP1, IL2RG, UNC13A, ZBTB8B, ALG2, ZCCHC14, IQGAP1, C5orf34, TOPBP1, TRIB1, BLMH, SEC24D, ZDHHC12, GIMAP4, DSCAM, EPC2, STRIP1, ACAP1, TTC7A, GSTA4, PLCB1, CCRL2, TSN, MYT1, BCL9, ACTR5, NEK2, DHRS3, SUV39H2, BHLHE40, HPS4, LAP3, FOXG1, MAPKAPK2, TMPO, FBXW11, CD300LB, RALGAPA1, EBF4, HNRNPR, HLA-DPB1, PPP1R18, CCDC85C, KIF18B, USP10, CXXC4, CASK, SNRPD3, WDR89, TTC28, KCNJ5, PCDHGC4, AADAT, FCGR1A, GBP3, FARSB, GLIPR1, CCDC88A, N4BP2, ZBTB18, ELF4, PSD4, GLRX, TERF1, AP1B1, ZNF711, PJA1, CSF1, MLKL, IBSP, SETDB1, PPFIA3, MNDA, ARID2, FEN1, TIPARP, PGBD1, SLC39A6, ELP3, LOXL3, S100A9, VHL, CYP2S1, PRKDC, DIP2C, SUPT20H, CEBPD, RPUSD4, NOP10, COL8A1, YEATS2, SP140, ZNF566, ZKSCAN8, ZBTB12, DACT3, ACAD8, WDR17, CDC42BPB, ZNF280C, MVP, ASTN1, GBP2, TNFRSF10C, B4GALT1, CFI, ANO8, ZNF625, DCBLD2, PLK4, NPC2, CYP27A1, FARSA, KLF12, WIPI1, PRSS23, SLAMF1, KIF15, FNBP1L, THAP9, HDAC2, TSEN15, MERTK, LY75, TMSB10, SCAI, TRIM9, FOXK2, SMARCB1, RNF144B, ARL10, ORC6, CBX1, VARS1, RFX7, ANG, POU3F2, FAS, LRRC25, FUBP3, RHBDF2, DPP6, C1QB, BEND3, SPAST, TGFBR2, SERPINB1, DNMT3B, ZNF782, TAMM41, ZNF620, ZEB1, ANGEL2, ZNF644, NPAS3, TNRC6C, BUD13, CLEC7A, PLSCR1, TRAPPC3, TMEM150B, HMGCR, GID8, NT5DC2, SPC25, PRMT5, DCAF16, WAS, ALDH3B1, TREM2, IGSF6, FBXO32, C2, SEPHS1, LAPTM4B, MTMR1, ESPL1, CDK5R1, ST6GAL2, CCDC138, NONO, CTSD, FAM114A1, APOBR, SACS, SMARCD1, PCMTD2, TUBB, ZNF569, PSPC1, OLR1, ARHGAP33, C1S, PIAS4, MYBL1, TAGAP, TRO, SPECC1, KDM4B, HIRA, LUC7L3, FAM222B, KLRB1, MEX3B, NLGN1, ABCA1, TCF12, XBP1, ACSS1, U2SURP, ACYP1, CAT, UBE2C, GPRIN3, EBI3, CTCF, MTCL2, CCDC71L, PTPRZ1, ZSCAN29, CCR1, PIKFYVE, LPCAT2, EID2B, LHFPL4, TMEM255B, NCF4, MTMR9, ADCK2, AOAH, SPEN, AMZ1, COPG2, TADA1, LYL1, GINS2, NBPF1, ETV1, TREML2, ADPRH, LIMS1, NFIB, TARBP1, DUSP3, TMEM59, POLDIP3, SATB1, GBGT1, MXD3, ZNF251, BRIP1, APOL3, PDE6G, DPH2, PRR13, CST7, BUB1B, ACAT2, BCAP31, STAT5A, TASL, ATP6V0E1, ZNF496, SQLE, PRR11, SPPL2B, ZBED5, NCBP1, TMC8, TGOLN2, PPARG, ZNF594, TUBB2B, GPR183, POMT1, TACC2, HEXA, PLP2, TUBGCP3, ANKRD13B, C3AR1, CD59, DBF4B, SIGLEC9, HMG20A, UNC93B1, TGFBR1, SAMSN1, POMT2, DOK1, CMTM6, PARP15, TCIRG1, IKZF3, CBX2, BCL3, NKAIN3, SIGLEC11, SCG3, SERPINB6, ZNF821, SFPQ, ZNF235, MAFB, METTL3, BRD8, BPTF, VPS37B, SDC3, PIP4K2B, TERF2, NUSAP1, ZNF90, USP3, ASAH2B, TPM3, ANKRD23, NCAPG, HELLS, ERMAP, PHLPP2, ZNF780B, PCBP4, GPATCH1, SERTAD1, KIF2C, ARHGAP9, FAM181B, OST4, MYOF, PRDM1, STOM, HSPB1, S100A6, AGAP1, VAMP3, DUS3L, SLA2, CD55, LSM14B, RIF1, MSL1, MSR1, HLA-DPA1, CSF1R, RIC3, LYZ, TNFSF10, PRDM11, ALYREF, SETD5, ZNF300, SLC35G1, SBK1, CATSPER1, IFI16, RAB2B, ZNF624, DAB2, MAML2, TRADD, HRK, COPS7B, SAFB, TRAIP, HERPUD1, CLIC1, KBTBD6, ASIC4, DHX15, CYBB, BRSK2, DNMT1, VENTX, CCDC150, CCDC69, FANCG, BRF1, TARDBP, ARRB2, SLC7A7, IGSF3, SNX9, SYCE2, RTKN2, BRSK1, MDC1, SP100, CEP57, DIDO1, RAC2, ARHGAP11A, ZNF211, ZBTB26, ADAM8, STAB1, SIPA1L3, OLFML3, RCOR3, CSRNP3, RAF1, ADAM22, PDIK1L, CDC7, GPR137C, REV1, ACTB, HSDL1, PTGER4, SPI1, CYBRD1, TMEM37, LYSMD1, FAM78A, OSBPL7, MYO10, ALOX5, DLGAP1, ST8SIA4, RGS1, MYBL2, CYLD, CENPH, ZNF669, SOX12, CKAP2L, OLIG2, KBTBD7, SLC6A1, PPP1R26, ATP6V1B2, FANCD2, WIPF1, INTS7, CTSB, SET, MFSD1, ZIK1, MED1, ZNF510, XPO5, CEBPA, MKS1, RNF149, RHOA, HSF2, PLXDC2, MEX3A, HCK, ASGR2, PPP2R5E, CACNG4, RAC3, DENND5B, DZIP1, GIMAP6, PPT1, TMEM119, ZNF517, HMOX1, PFN1, FKTN, S100A13, TTI1, CREBBP, ALDH5A1, FGD2, CHD9, AASS, TCERG1, GAA, SCIN, HPS1, CADM2, TNFRSF1B, FERMT3, KLF6, CD96, TNFRSF11A, SLFN5, DHX35, SLX4, FCGR2A, IRF4, ANKRD50, C2CD5, GAD1, UPP1, MYO1F, C1orf162, ZNF568, ITGB2, RASL10B, ENTPD1, MARK1, CSMD1, SKP2, MCM4, MTX3, GRN, ZNRF2, ITGAX, KLC4, CASP5, LIG1, PICALM, GNG4, ZNF16, TBC1D1, IRGQ, PCDH17, PPM1L, ZNF704, TNFRSF12A, EPHB3, PLAAT3, FGR, MBOAT2, SLCO2B1, CCR7, FBXO5, XYLT1, GSTO1, PIK3R5, ZNF687, CDC25A, GPR161, DENND2D, PRPF39, KIF7, USP21, LMO1, NKIRAS2, SMARCC1, ZNF260, ZNF302, APBB1IP, RBM4, FBRSL1, ADO, CHTOP, ZSCAN23, TPX2, SLC11A1, RHOH, CLIP2, BRI3, ZNF445, POU2F1, UBAP2, DOK3, PLAAT4, CD48, SLAMF8, MOAP1, KCTD15, RGS12, ZNF207, RHOG, GPRIN1, CD163, ZNF10, LRRC1, ACP3, ARHGEF7, MCM8, ARL11, DSC2, MPDZ, PRRG4, CDC23, SLC39A8, TAGLN2, SLC17A9, MRPS5, FANCC, VWA5A, IL15RA, ZDHHC22, DENND1C, C5AR2, ARID5A, MSANTD2, DDHD1, NCAPG2, KDM1A, ZNF398, XPO1, TMEM161B, TADA2A, RBBP9, SLC2A5, LINGO1, SUGP1, CTSW, ITPRIP, GPR160, C3orf70, IGFBP7, ATOSB, EFCAB7, CHD2, GALNT5, HFM1, CALHM2, HAUS8, NUP133, FMNL1, BCLAF1, ZYG11B, KLHL42, KDM5B, GPR65, CEP68, CKAP2, TMEM121, H2AZ2, PPP6R3, BTRC, EXO1, HCLS1, PLXND1, IGDCC3, P2RY6, ZFP37, PPCS, USP1, DMAC2L, GREB1, ZNF420, COPZ2, MAPT, STING1, BMP2K, IL18, NUP35, GUF1, TLR3, ABCG1, HLA-DRA, ARHGDIB, ZBTB8A, RAD21, PIK3CG, NLE1, NFKB2, CREBZF, INPP5D, RBBP4, LGALS9, IL4R, CDC25C, PTPN2, ENG, PCDHB9, HNRNPU, C1GALT1C1, TRAM1, GIMAP2, OLIG1, PTK2, ZSCAN21, TGM2, PRKCH, KLHL23, CENPA, STEAP3, TUBE1, SV2A, SLC2A3, EVI5L, RIMS4, PHF14, DUSP26, HLA-DMA, UBE2F, PNMA1, VEZF1, ZNF681, SOX4, STXBP2, WDR18, TMEM170B, PURG, RBM25, FBXO11, SCN3A, CD300C, FAM168A, SALL2, KLF15, SAE1, CASP4, SOBP, ZFP90, SRSF12, KLHL6, MAST1, RGS10, VARS2, PPP2R3B, TOP3A, DOT1L, TMOD2, SOX8, SLC66A3, SSRP1, MBTD1, ZNF419, ITGA5, NQO1, APBA2, KLHL25, SEMA6A, HMGB2, ZNF439, RELB, RAB20, AGBL5, SIT1, VDR, SLC39A1, GM2A, TNRC18, GPM6A, AASDHPPT, IL15, UNC13D, RENBP, C14orf93, ZNF529, GSN, NLRP12, FARP2, PNISR, IP6K1, ERAL1, COLEC12, SOX2, BAZ2B, HACE1, CEP97, LY96, CRYBB1, SIGLEC10, DUSP1, BIVM, CDCA8, GGT7, TBXAS1, ZNF853, ZNF585B, MPST, TLR5, ZRANB3, LAS1L, PTCD3, CCDC15, ANP32A, CRKL, ACAP3, EVI2B, SOX6, OSMR, DMAP1, RAD17, ST3GAL3, BST1, SH3BP4, SIPA1, SOX9, CPD, TRIM22, TEX10, ZNF443, RDH10, SHC1, CD33, HNRNPA2B1, LRATD2, CORO1A, CAP1, LIN9, FAM222A, TSEN2, RBM14, SFSWAP, DHX30, MTSS2, IFNGR2, NLRP3, TEC, COQ3, TRIM28, NFRKB, ATAD5, ZNF138, ZNF721, DGKB, CDKN1A, TLCD5, TAF5, UPF3A, SALL3, TNK2, HAVCR2, ST6GAL1, TUBGCP4, MSN, TAPBP, SAP130, POLR1A, WDR27, NRXN1, CASKIN1, MTBP, RASGRP4, POLD4, HNRNPUL2, PSMC3IP, PHC1, ABCC3, CHAMP1, BRD1, FLI1, SEZ6L, GRIA2, MGAT1, CRMP1, BRD3, BAG5, SAPCD2, DOCK8, PODXL2, ZNF418, RAB27A, NIPAL2, KLHL17, TRIB2, ZNF829, S100A11, ANXA2, WDR62, GPSM3, ZNF333, UHRF1, PRIM1, ATXN7L2, RNF157, FNDC3B, EPM2A, CLASP2, PLD6, ELAVL3, GRIA3, GRIK3, POLE2, EDEM2, GSTK1, ZNF549, FES, SPPL3, APOBEC3D, PPM1M, SRPX2, HEBP1, VAMP5, GEMIN4, CHD8, ATG7, TMEM97, LY86, HNRNPM, TMEM26, MMD2, CD69, TICRR, CKB, KIAA1549, DVL2, GTPBP1, APOBEC3G, ZNF607, THSD7A, TFCP2, CPAP, LIX1L, SMYD5, ABAT, CELSR3, ZFYVE9, PDCD1LG2, CD109, HTR7, HLA-DOA, AMPD3, HDIP1, HLA-DMB, ZFP62, OSM, SKA2, USP13, ZNF227, ANKRD22, TSPYL4, DMTF1, CENPF, PCDH7, NCEH1, DSCAML1, CCNB1IP1, RAD18, EIF3F, ZNF512, CSF2RA, SEMA4G, SLAMF6, MTMR4, ANXA4, LAIR1, P2RX4, LIG3, CMKLR1, TOP2B, NDRG3, NFKBIZ, SLC2A9, CAPG, CREG1, MAMLD1, ZNF879, ABHD14B, FCGRT, SMAP2, ATAD2, SASH3, SERPINB8, CACNG8, ZNF100, DAPP1, MPZL3, TSPAN1, ZNF71, GSK3B, RFX3, S100A4, STRN4, TNFRSF14, TCF4, C1QA, CD226, ARHGAP27, ZC3H8, FBP1, ARMCX1, LRP5, DDX49, SF3A2, ZNF623, SASS6, TLR10, SPAG5, SOCS3, IRF8, SCPEP1, MATCAP1, SRSF1, PHF6, MAP3K10, CLEC2B, PID1, MAN2B1, XPO7, LGALS1, CHD6, GIT1, ACSL5, RRM2B, REV3L, ARPC3, NMI, DPYD, ADORA3, SOX5, STX3, LARS1, RUFY3, ARPC2, PRR3, PROCR, PDP2, URB2, MGST1, JAK3, ASF1A, TLN1, GDPD1, POU2F2, BCOR, AP2B1, PLCB2, NINJ1, CHD7, MARK3, CEP192, NKTR, SPSB1, CHD3, ZNF462, RBM26, EHMT2, GALM, CLIP3, PIGT, MILR1, MYL12A, MYEF2, ZNF197, CSE1L, PCIF1, EIF4ENIF1, NFKB1, TNFRSF1A, LILRB1, STAT6, R3HDM1, NPL, FAM171A2, TCF7L2, DIRAS1, TMEM150A, MAP4K3, SMAD5, LRRFIP1, GPX1, IFITM2, PPP1R10, NEU4, IKBKE, ZNF41, ADAMTS6, MEF2A, CIB1, MMP19, ARPC1B, ZNF521, LILRB4, ITGB5, DLEU7, RCOR2, DDX17, CD40, GPC2, HTATSF1, ALOX5AP, HIP1R, DPYSL4, PARP2, DHPS, PLBD1, TREML1, BACH1, CD4, LIN52, TMEM178B, KIF5C, AFG2A, CSTB, RNF181, SETBP1, GIGYF1, ODC1, PHF12, TRAP1, FOXM1, IFNGR1, KIAA1958, ZCCHC3, ZNF84, XRCC2, RASAL3, YLPM1, SH2B3, LETM1, ZSCAN31, PPM1E, NFAM1, CPSF7, KIF21A, CTBS, HCN3, KLHDC2, CD44, NOD1, APBA1, CYBA, STAG2, ZNF195, MSI1, CDH4, MED24, JRK, C1R, CDC5L, ZNF599, KIF1B, FILIP1L, DPY19L2, FMN1, PRC1, OSCAR, POU6F1, PTAFR, DHX33, IL10RB, BCL7A, TGFB1, KIF22, RANBP1, SRPK2, RPRD1A, MRC1, ITGA3, XRCC3, FPR3, PHLPP1, SMARCAD1, CHERP, SLC2A13, LCTL, MAGI1, SMAP1, NFIX, GDI1, VPS52, KAT6A, TBKBP1, ALDH6A1, GPR34, ZNF75A, METAP1D, CTSZ, TMCO4, UNK, ZNF519, CEACAM21, HCST, CARD11, KIF23, KNSTRN, RGS19, ETHE1, SCLT1, PRR4, CCT3, RAD52, NKAIN4, FTL, MTNAP1, PPM1D, ANKRD36, KAT6B, CDKN2C, TCN2, C1orf21, CYTH4, THEMIS2, APC2, C1QC, SRPK1, TMEM86A, JMY, GLB1, PPP1R3B, AGA, CTSS, MGST2, CASS4, FSD1, GIMAP1, GPHN, PRKCE, ING5, PHF21A, FAM193A, IRAG2, CPPED1, NUFIP1, POGZ, TIA1, CECR2, FHOD1, RBFOX2, TSC1, PKM, FCER1G, ZNF326

Column: Table_3.xlsx-Table_S4-Table_S4_Enrichment_analysis_of_the_135_most_representative_sphenotype-related_DEGs_via_the_Metascape_database; Table_3.xlsx-Table_S4-Unnamed_6
Caption: identified 2288 GTMEI pattern phenotype-related DEGs using the “limma” package (Supplementary Figure S1B and **Table S3**)  Click here for additional data file
Genes (135): SLC2A3, SREBF2, KLHDC3, CLEC5A, CEP68, MR1, PLCB1, SLC6A6, IBSP, LY75, BHLHE40, ADPRH, CAST, TCF7L2, CPQ, CERS2, PTPN22, RAB42, OSMR, IFI16, LITAF, WWTR1, GCNT1, NRP1, ITGB1, MYOF, WIPI1, ARMCX4, TNFRSF11A, SLAMF8, MANBA, LCTL, ALDH5A1, CD58, ITGA5, CYP2S1, CAP1, DOK3, PLA2G15, PTPN7, MYO7A, YIPF1, ASAH2B, CAPZA1, ALPK1, NDRG3, MPZL3, SLC39A1, ASIC1, TACC2, SLC7A7, GRIA4, PPM1M, GSTK1, ANXA2, MACROD1, LOXL3, IFNGR2, PHF11, IL10RB, SUMF1, ADPGK, MAPKAPK2, IL13RA1, MFSD1, CMTM6, NTAN1, FOSL2, FAM114A1, IKBKE, GFPT2, CRTC1, CFI, FXYD6, CASP4, GLB1, MAN1C1, ATL3, THBD, RNF149, C2CD2, CPD, TAGLN2, DENND2D, VASP, LRRFIP1, CD300LF, MSN, PRSS23, SOCS3, MAN1A1, LHFPL2, TMBIM1, SLC66A3, ST8SIA4, FBP1, OLIG2, ITPKC, SPATS2L, RIPPLY2, IKBIP, SOAT1, SERPINB8, RNF135, SNX10, CD44, PPARG, OLIG1, TRADD, CPPED1, SNX9, FNDC3B, SIGLEC9, IQGAP1, SLC16A3, CTBS, C1RL, GABBR1, DYNLT3, VPS51, MSR1, PPCS, DLGAP1, TUBA1C, ZDHHC22, APOBEC3G, SLC11A1, FHOD1, MBD4, TPP1, ABCC3, GAL3ST4, SERPINB1, GALM, LTBP2

Column: Table_3.xlsx-Table_S7-Table_S7_DEGs_between_the_high_and_low_GTMEIscore_groups_based_on_RNA-seq_data_in_Wang_dataset
Caption: identified 2288 GTMEI pattern phenotype-related DEGs using the “limma” package (Supplementary Figure S1B and **Table S3**)  Click here for additional data file
Genes (181): FCGBP, ID4, CD74, VIM, C1QB, NPC2, PPIB, PGK1, RASSF2, OLIG1, SOX2, PKM, C1QA, FXYD6, IFITM3, CTSB, LGALS3, A2M, FTL, IGFBP7, LGALS1, MCL1, C1S, SNRNP70, LAPTM5, FTH1, OLIG2, PSAP, STAB1, CHI3L1, SERPINE1, H2BC5, ACTB, MAP2, EGFR, CLU, GPM6A, FN1, COL1A2, S100A6, SPARC, PTPRS, NDRG1, CKB, CLIC4, ADCYAP1R1, THBS1, ENO1, LDHA, SPP1, EMP1, HSPA5, RPS11, HBB, CD63, TGFBI, HILPDA, CALR, CCL2, CTSZ, DCLK2, C1QL1, CCN1, HLA-E, DUSP1, UBB, BEX1, H1-2, TMED7, SCFD2, TPI1, VCAN, EDNRB, H2AC17, ANXA2, DDIT4, HMOX1, EFEMP1, ANXA1, TIMP1, TNC, COL4A1, MYH9, H2AC15, MSN, ZFP36, MYL6, S100A11, COL1A1, HNRNPA1, HIF1A, JUNB, HSP90B1, HLA-A, COL6A1, CD44, GADD45B, CD14, AKAP12, SOX8, GLUL, EEF2, ITGAV, BCAN, VEGFA, MGP, MT2A, SOCS3, CD163, PTPRZ1, CHI3L2, GAPDH, COL6A2, S100A9, GAP43, CLIC1, PFN2, NNMT, YBX1, ADM, LHFPL3, JUN, H2BC11, B2M, C3, DBI, SYT11, F13A1, HSPB1, F3, TPT1, TUBA1A, S100A10, PFN1, PLTP, CTSD, HLA-DRA, IGFBP3, NFKBIA, ANGPTL4, NCAM1, H2BC9, PDGFRA, MARCKSL1, TAGLN, C1QC, ATP1A2, TMSB10, SLC1A3, ITGB1, GPX1, ALDOA, C1R, ALDOC, CADM4, H1-4, SRGN, ACTG1, PEA15, MAP1B, SDC3, SAT1, MMP14, NES, LTF, CCND2, FOS, TUBB2B, H2BC21, MT1X, COL3A1, H2BC12, VMP1, H2BC17, TUBB, SCG2, GRIA2, TMSB4X, PTX3, NCAN, VSIG4

Column: Table_3.xlsx-Table_S12-Table_S12_Differentially_acylated_proteins_in_GTMEIscore_high_expression_GBM_samples_versus_low_expression; Table_3.xlsx-Table_S13-Unnamed_4
Caption: identified 2288 GTMEI pattern phenotype-related DEGs using the “limma” package (Supplementary Figure S1B and **Table S3**)  Click here for additional data file
Genes (479): ZSCAN18, APOC2, UQCRC2, VCAN, ATAD2, MAP1B, IDH3A, PDCD6IP, ACOT9, ITGAV, RALY, H2AX, ATP5PB, CIAPIN1, CTSB, TRIM9, GFAP, BLVRA, PKM, SP100, XRCC5, ATP5IF1, ATP5F1E, OXR1, FN1, PFKL, KAT7, AP2B1, H2BC5, NCOR2, COPS4, GOT2, PSMC3, CANX, CPNE1, AFF3, GSN, PTMS, CPNE3, LAP3, OLIG2, ALB, HMGB2, RUNX1, ATP6V0A1, ARPC2, FBXO22, CNP, CAPZB, PNMA8A, YARS1, HNRNPA1, NFASC, SOX11, CLU, KMT5B, MYBL1, GDA, TPP2, CYCS, BRWD3, TLN1, HSPB1, TMSB4X, LSAMP, PRDX3, PALLD, HSPD1, PFN1, SNRNP200, HSPA8, WARS1, VDAC3, YLPM1, ACTN4, HIBCH, H2BC13, GC, CFB, ATP5PO, NCAM1, GAPDH, NDUFB6, C3, ACAT1, RPL10A, IL33, CAP1, NDUFA9, LGALS3, MYLK, NDUFS1, CAMK2B, SMARCC2, KAT6A, PCCB, SCIN, RSF1, ALDH5A1, RBMX, SLC25A3, PDHA2, BLVRB, GNAO1, DLAT, LMNB2, YWHAG, GCLM, VIM, DMXL2, APOA2, CENPV, NAA50, UQCRHL, MAP2, CAT, AUH, RPLP2, COX5B, LDHA, PARP1, MAPT, RAI1, CMPK1, CAPG, NAMPT, SSB, CLIC4, NNT, D2HGDH, ILF2, EEA1, NNMT, PSMB9, ALDOA, ADD2, MEAF6, ENO1, RALGAPA1, NOLC1, NDUFA5, AASS, ECI2, ATAD3A, IDH3B, DNM3, KCTD16, CCAR2, ILK, RBM14, BRPF3, TRIM33, PITPNA, EEF1G, CCT8, LGALS1, CAPNS1, BIN1, SDHA, TPI1, PAXIP1, DBT, UBE2E3, HSPH1, MDH2, BCLAF1, OXSM, HNRNPD, GSR, NFIA, MCCC1, HMGN1, DDX17, HNRNPU, CA5B, EEF1A2, ATP5PD, ACTR3, SLC25A22, MCCC2, MRPL58, PYGL, MAP6, CYC1, FGG, TMLHE, DNM1, SAT1, KAT6B, SPTAN1, HMGN2, FH, S100A8, AKR1B1, CRMP1, SLC25A4, UGP2, SMC3, GPI, PSIP1, SPATA2, ATP5F1C, SERPINB6, GLS, SLC1A3, DPYSL2, MYH9, RAPH1, CAVIN1, KDM3B, ANXA1, ARCN1, GAD2, GLUD1, XRCC1, MAMLD1, MBTD1, PPAT, MBP, H3-3A, AFG3L2, DECR1, CAPN1, SUPT16H, NASP, EXOSC9, CKMT1A, ACTR2, TUBA1C, CBX1, ING4, ANK3, CSRP1, CP, CKB, VPS4A, LMNA, CRAT, UCHL1, FIP1L1, ATP5F1B, PLS1, ACOT8, CISD1, HBA2, MLLT3, DYNC1H1, PGK1, PDHA1, MATR3, ALDH7A1, QPRT, CBS, THRAP3, ECH1, FHL1, RPN1, ABAT, SUB1, EPRS1, OSTF1, CALU, TXNRD2, S100A6, SERPINB1, STXBP1, NUCKS1, PTPRZ1, ETFA, ALDOC, PPP4R3A, STMN1, H2BC14, BCAN, PDHX, ATP1B1, DMAP1, HCFC1, EWSR1, PRR12, SERPINA1, CNN3, SOD2, TPM2, H2AZ1, APOC1, BRPF1, H2BC26, HADH, GSTO1, EEPD1, GBP2, NDUFV1, ACO2, DLST, PRKCSH, ING5, NFIB, POSTN, TRIM28, KMT2D, ACOT13, UQCRB, RTN4, CALR, HSPA9, NIPSNAP2, NOTCH1, KMT2A, BOD1L1, SHMT2, S100A11, ATP2B2, KMT2C, MSN, H1-5, TAGLN, ANXA11, RNASEL, PURA, IDH2, MAP4, GNB2, APOA1, DPYSL4, ARPC1B, TOP2B, LTF, SERPINA3, SYN1, EEF2, HADHA, LCN2, FBL, CHDH, ARPC3, TAGLN2, DPYD, TMSB10, PSMB3, ECHS1, FKBP1A, HBB, ANXA5, PSMA2, HMGN3, PSMC4, JADE3, S100A10, PDIA3, PPIB, TRIM2, CPT2, HMGN5, MOCS1, ATP5F1A, LCP1, UBA1, HNRNPA2B1, YWHAH, FGB, VTN, H4C15, TPM4, FABP5, RPS3A, OCIAD2, ALDH1L2, MTMR1, PLEC, MAPK10, RCC2, HDGF, ANXA2, CLIC1, G6PD, KIF3A, FGA, ALDH9A1, H2AZ2, PLS3, EIF4G2, VDAC1, NBN, FOS, SFPQ, CKM, HMGB1, FASN, MAOB, H2BC18, BASP1, OGDH, PGK2, HK1, EP300, VDAC2, GTF2E2, DLD, HNRNPK, HSPE1, MIF, VCL, YWHAE, PHGDH, ARHGDIB, SPTBN1, SAMHD1, TF, RIDA, SNX1, PRDX6, FUS, GATD3, HNRNPA0, ATP5MG, NADK2, ACAA2, RPL35, WDR1, OXCT1, JADE1, CS, ATP1A3, ZNF638, MMAB, NPM1, CCDC82, RIOX2, IGLL5, ZC3H18, HMGN4, RNF40, DHTKD1, ALDH1L1, BRD3, FOSL2, SQOR, C11orf58, IMPA1, CLTC, ANXA6, GLYR1, MNDA, RBP1, PDHB, COX4I1, IQGAP1, SUCLA2, STX1B, NUCLEOLIN, FLNA, S100A9, ITGB2, ATP5PF, CA2, PRPF38B, IDH1, ZYX, NCOA2, PACSIN1, PPIL3, ACTN1, MYH10, GLO1, CREBBP, PRELP, NDUFB11, ALDH6A1, H2BC3, LMNB1, NDUFB3, ALDH4A1, TPR, DPY30, SLC25A5, BRD1, PSMA6, EP400
